Source: Rummagene, which extracts columns of genes from supplementary tables. Genes are given as human symbols even where the study used another organism, and not in the table's order.

Genes (15): ASPSCR1, C6orf89, CKAP2L, DEFB128, FAM161A, HK2, IL37, LRRK1, METTL17, MYH7, RNF149, SIGLEC6, SYNM, ZNF610, ZNF615
Column: pnas.2009217118.sd02.xlsx-TABLE_2-Unnamed_1

Paper: PMC7958356
